Paper: PMC11652108
Source: Rummagene, which extracts columns of genes from supplementary tables. Genes are given as human symbols even where the study used another organism, and not in the table's order.

Column: JCMM-28-e70296.nxml-TABLE_1-TF
Genes (7): MYC FOXP3 HSF1 ZEB1 HNF4G E2F1 FOXA1
